Paper: PMC9590004
Gene lists read by software from the paper's tables and supplementary files (Rummagene). Names were converted to human gene symbols, whatever the organism studied; row order is not kept.

Column: proteomes-10-00035.nxml--Gene_Name
Caption: human epidermal growth factor receptor 2 (HER2/ErbB2) IHC staining has been frequently used [65] (**Table 1**)  Proteomics-based investigation of dysregulated protein involved in BCER isoforms: ERα & ERβPTMs and PPI modulate activity: ubiquitination [117]; phosphorylation [70]PR isoforms: PRA & PRBARHER2/neu, c-erbB2CBFBCTNNB1H1 (seven somatic proteoforms [132])VIMCDH1FLNAPLEKHG2SOX11COL1A1COL1A2CKsFASNTPI1ENO1PGK1JTB/PARTUBBMKI67ATICTP53/mtp53
Genes (17): AR ATIC CBFB CDH1 COL1A1 COL1A2 CTNNB1 ENO1 FASN FLNA MKI67 PGK1 PLEKHG2 SOX11 TPI1 TUBB VIM
